Gene lists read by software from the paper's tables and supplementary files (Rummagene). Names were converted to human gene symbols, whatever the organism studied; row order is not kept.

Genes (7): IPO9, SARM1, GIPC2, MTUS2, ZNF347, KLHDC7B, TSNAXIP1
Column: ijms-26-04721.nxml-Table_1-Protein_by_Gene_ID

Genes (19): KRT17, ABCB4, RACK1, SRP19, PTMA, COG5, DNPEP, CRMP1, GOLGA2, FER, HNRNPUL2, ACTG1, CLIC3, ARFGAP1, BRI3BP, KLHDC7B, SLIT1, SCLY, DHFR2
Column: ijms-26-04721.nxml-Table_2-Protein_by_Gene_ID

Genes (19): CAPN3, GHITM, LMO7, GOLGA2, S100P, RECQL4, FTH1, KCNH5, KRT16, EIF3J, PTPRD, PPWD1, HEXA, TPM2, ZNF185, PMS1, AKR1C3, PAK4, RPRD2
Column: ijms-26-04721.nxml-Table_3-Protein_by_Gen_ID

Genes (20): GRM5, TTC34, HFM1, JARID2, ERCC6, GRIN2A, TLE3, PDE1A, KLHL6, LRP2, ATG101, RPRD2, SENP6, ZNF155, CEP55, ZNF45, KRT16, CARD11, FDFT1, MTUS2
Column: ijms-26-04721.nxml-Table_4-Protein_by_Gen_ID

Genes (22): TLR3, KCNH5, LMNA, TDRD5, HERC4, LAD1, EMILIN1, SENP6, TLE3, SYTL3, S100A8, LRP2, TUBB3, S100A9, MORC3, KRT16, SGO2, EBF3, MYO1D, RPRD2, UNC13B, PEX5L
Column: ijms-26-04721.nxml-Table_5-Protein_by_Gene_ID

Paper: PMC12111826
